Gene lists read by software from the paper's tables and supplementary files (Rummagene). Names were converted to human gene symbols, whatever the organism studied; row order is not kept.

Genes (464): AARS1, ABITRAM, ACSL6, ADD2, ADD3, ADH1B, AGO2, AGPAT4, AHSP, AICDA, AKR1C1, ALAS2, ALB, ALDH1A1, ANK3, ANKRD50, AP1S1, APOA1, APOA2, APOBEC3B, APOC2, APOC3, APOH, APOL3, ARG1, ARG2, ARHGEF10, ARHGEF9, ARL13B, ARMCX1, ASPM, ATF3, ATF5, ATM, ATOSB, ATP6V1C2, ATP8B4, AURKB, AVIL, AZU1, BACE2, BARX2, BEND7, BEX1, BEX5, BIK, BLVRB, BMP3, BPI, BUB1, C12orf60, C1GALT1C1, C3, C6orf52, CA1, CAMSAP2, CARS1, CAV1, CCDC14, CCL2, CCNA2, CCNB1, CCNB2, CD36, CD38, CDC6, CDCA4, CDH2, CDK1, CDKN2C, CDKN3, CEACAM6, CEACAM8, CECR2, CENPE, CENPF, CENPW, CEP19, CEP43, CFAP210, CHAC2, CHCHD4, CIBAR2, CIMAP1C, CKB, CLEC4G, CLIC2, CLTRN, CNR1, CNRIP1, CNTLN, COBLL1, COL4A3, CORO6, COXFA4L3, CPOX, CRIP2, CRK, CRYBA4, CTAG2, CTNNAL1, CTSE, CTSG, CTSL, DAPK1, DCAF12, DEPDC1B, DIPK1B, DLGAP5, DMRTA1, DNAAF2, DNAJA4, DNASE1L3, DNTT, DPY19L2, DTL, DUSP26, DUSP4, DZIP3, E2F8, ELANE, EMP1, ENKD1, ENTPD1, EPB42, EPCAM, EPHA4, ETV5, FAM222A, FAM43A, FARP1, FARS2, FBXO32, FCRL1, FCRL3, FECH, FEZ1, FGA, FGB, FGFR1, FGG, FMNL3, FNBP1L, FRMD4B, GAREM1, GC, GEMIN6, GFI1B, GINS2, GLDN, GLIPR1, GMPR, GNG12, GSN, GTF2IRD1, GTF2IRD2, GTSF1L, GYPA, GYPB, GYPE, H1-0, H1-5, HBB, HBD, HBM, HBQ1, HDAC9, HEMGN, HEPACAM2, HES1, HES4, HES6, HJURP, HMBS, HMGN5, HOXC6, HP, HTRA3, ICOS, IFI44, IFI44L, IFIT1, IFIT1B, IFIT2, IFIT3, IFNLR1, IGLL1, IL13RA1, IL1R2, IL2RA, IL3RA, IL40, IL4I1, IL6R, INSIG2, INSR, IPCEF1, IRF4, ITGB5, KANK2, KBTBD12, KCNG1, KCTD3, KDM6B, KDSR, KEL, KHDRBS3, KIAA0232, KIF15, KIF18A, KIF23, KIF2C, KIF3A, KIFBP, KL, KLF1, KLHL42, KLK4, KRT1, LACC1, LACTB, LAG3, LARGE1, LDLRAD4, LECT2, LEFTY1, LHFPL6, LMNA, LMO2, LMO7, LOC124903372, LRRC2, LRRC75B, LRRC8C, LTA4H, LY86, LZTFL1, MAK, MAN1A1, MANSC4, MAP6, MBOAT2, MCM4, MEST, METRNL, MICALL2, MINPP1, MKI67, MLF1, MLLT3, MMP8, MND1, MNDA, MOK, MPO, MRPS2, MSI2, MSLN, MTMR11, MTSS1, MYADM, MYBL2, MYH10, MYL4, MYL5, MYLK, MYO10, MYO3A, MYO6, NCAPG, NCKAP1, NDFIP2, NDUFAF1, NETO1, NFE2, NFIA, NFKB1, NINJ1, NKAPD1, NKX2-3, NKX2-5, NLRC3, NMB, NMU, NPAT, NPFFR2, NPTX1, NSUN7, NUCB2, NUDT1, NUSAP1, OASL, OLFM4, ORM1, ORM2, OSBPL5, PACSIN2, PARD6A, PARP11, PAX9, PCBP3, PCLAF, PDE8A, PDGFA, PDIA5, PHYH, PIGX, PLD5, PLEK2, PLEKHG1, PPIL1, PRKCA, PSMC3IP, PTHLH, PTPRF, PTPRN2, RADX, RALGDS, RASD1, RBBP8, RBMS3, RBP4, RETN, RETREG1, REXO2, REXO5, RFESD, RGS12, RGS7, RHAG, RHCE, RHD, RIPOR3, RNASE3, RNF175, RNFT2, RORB, RPP25, RRAD, RRAS2, RRM2, SAMD7, SAP30, SAR1B, SDC3, SDHD, SELENBP1, SELENOM, SELENOP, SELL, SERPINB2, SERPINB6, SFTPB, SHCBP1, SIK2, SIRPA, SKIL, SLC12A7, SLC16A3, SLC22A16, SLC22A4, SLC25A37, SLC35F5, SLC41A2, SLC43A3, SLC45A4, SLC4A1, SLC4A10, SLC6A16, SLC7A1, SLPI, SMAD1, SNCA, SNX7, SOWAHC, SOX6, SPAG1, SPAG4, SPAG5, SPINK2, SPTA1, SSBP3, SSX2IP, ST6GALNAC3, STAG3, STAT4, STK32B, STOM, STRADB, TAL1, TANC2, TBCD, TBXT, TCEAL9, TCN1, TCTN1, TEX14, TFDP2, TFR2, TGIF2, THRB, TIAM2, TIGD2, TK1, TMCC2, TMED6, TMEM156, TMEM231, TMEM244, TMEM88, TMOD1, TNFRSF12A, TNFRSF18, TNFRSF4, TNFSF8, TOP2A, TPD52, TPM2, TPST1, TPX2, TRAF3IP3, TRIM10, TRIM2, TRIQK, TRPM4, TSPAN33, TSPO2, TTC32, TTK, TTR, TUBB8, TUBG1, TXNIP, TYMS, UACA, UBE2C, UBE2T, UBTD2, UCHL1, UFSP2, UGT2B15, UGT2B17, USP18, VSIG10, WARS2, WDCP, WEE1, YES1, YPEL4, ZBED8L, ZBTB16, ZCCHC14, ZCWPW1, ZFAND1, ZFP69B, ZNF112, ZNF189, ZNF200, ZNF354B, ZNF420, ZNF667, ZNF775, ZNF862, ZWINT
Column: 13073_2014_125_MOESM2_ESM.xlsx-Top500_increased_var_genes-Column_ICGC_Top_500_genes_with_increased_variability_in_U-CLL_in_the_ICGC_dataset_total_number_of_genes_analyzed_20_474

Genes (414): AACS, AASDHPPT, ABCD3, ABHD10, ABHD17B, ACTR5, ADA, ADAM8, ADAMTS6, ADD3, ADTRP, AHSP, AICDA, AIDA, AKAP12, ALAS2, ANGPT2, ANKMY2, ANP32E, ANXA1, AOPEP, ARB2A, ARHGAP5, ARID4A, ARMCX1, ASPSCR1, ASXL2, ATAD2, ATXN1, AVIL, AXL, BACE2, BACH1, BAG2, BCAT1, BCL11A, BCL2L1, BCL3, BDKRB2, BIRC3, BMERB1, BOLA1, BRIX1, BRWD1, BTG3, C1GALT1C1, C2CD2, C5AR1, CA1, CAMTA1, CAPG, CARF, CASP4, CAV1, CBLL1, CBX1, CCDC154, CCDC59, CCDC6, CCR2, CD14, CD1C, CD302, CD36, CD58, CD72, CDC42BPB, CDHR1, CEACAM1, CEP15, CETN3, CFAP298, CFAP298-TCP10L, CFD, CHORDC1, CHRNA1, CHUK, CNR1, COBLL1, COL4A3, COL4A4, CPM, CPPED1, CPVL, CREM, CRIP2, CRTC3, CSTA, CTSZ, CXCL2, CXCL3, CXCL8, CXCR5, CYB5R2, CYP2C8, DBNDD1, DCHS1, DCPH1, DENND5A, DENND5B, DEPP1, DERL2, DHTKD1, DIP2C, DNAJB14, DNAJB4, DUSP12, DUSP26, DUSP6, EED, EIF5A, EIF5AL1, ELF2, ELK3, EMC6, ENPP2, EPB41L2, EPB42, EPS8, EREG, EVA1B, EXOC5, FANCF, FARP1, FBXO3, FCGR1A, FCN1, FEM1C, FHL1, FIP1L1, FLT3, FRAT2, FRMD4B, FXYD6, FZD3, FZD7, G0S2, GABPA, GCOM1, GDE1, GDF11, GLB1, GLRX, GMPR, GPR183, GRB14, GSPT2, GSTA4, GSTM3, H1-0, H2AC6, H2BC21, H2BC4, H2BC5, HACD1, HBA1, HBA2, HBB, HBD, HBG1, HBG2, HCAR2, HCAR3, HHAT, HIBCH, HILPDA, HMGCR, HSF2, HSPA6, HYOU1, ICAM2, ICAM4, IFI27, IFI44, IFI44L, IFIT2, IFIT3, IFITM1, IFNG, IGSF3, IL13RA1, IL3RA, IL6ST, IL7, INSR, IQGAP1, IRF2, JUNB, KCNJ2, KCTD12, KCTD9, KHDRBS3, KIN, KLF3, KLHL24, KLRF1, KMT5B, KRCC1, L1TD1, LAG3, LDOC1, LGALS3, LILRA4, LILRB4, LMO2, LPL, LRIF1, LTK, LY75, LYRM2, LYSET, MAFB, MAN1A1, MAN2B2, MAP3K1, MAP3K7CL, MAP4K5, MCM9, MCTP2, MDM4, MED13L, MED17, MED21, MEGF9, METTL16, METTL18, MGLL, MIPEP, MIS18BP1, MNDA, MPP1, MRM3, MS4A6A, MSANTD2, MTMR11, MTSS1, MXD1, MYBL2, MYL5, MYLIP, MYLK, MYNN, MYO5C, NAP1L2, NAT1, NDUFA8, NECAP1, NET1, NFAT5, NFU1, NOD2, NPTX1, NR4A2, NRN1, NT5E, NUDT1, NUP54, OASL, OPTN, P2RY14, P3H2, PALLD, PANK2, PARP11, PAX9, PDPN, PER3, PFKM, PHACTR2, PHEX, PHYH, PKIA, PLA2G4C, PLAC8, PLPP3, PPCS, PPP1R9A, PPP4R3A, PRKCA, PSMG1, PSPH, PTCD2, PTGS2, PTPRF, PTPRK, PXDC1, RAB29, RAB30, RAB31, RAB32, RACGAP1, RAPGEF5, RBM48, RBMS1, RBMS3, RGPD1, RGPD2, RGPD3, RGPD4, RGPD5, RGPD6, RGPD8, RGS16, RGS2, RGS7, RIOX2, RMI1, RNF11, RNF5, ROGDI, RRN3, RTN3, RYR1, S100A10, S100A11, S100A12, S100A9, SACS, SAMSN1, SAR1B, SCHIP1, SCML1, SEC14L1, SELENBP1, SEPTIN10, SERPINA1, SERPINB2, SETD6, SFTPB, SH3BP4, SIDT1, SIK1, SINHCAF, SLC2A14, SLC2A3, SLC2A5, SLC2A6, SLC39A14, SLC4A1, SLC6A16, SMC3, SMCO4, SMN1, SMN2, SNCA, SOWAHC, SOX11, SPRING1, SPRY2, SPTBN1, SSBP3, STK17B, STK32B, SUCLA2, TAPT1, TBC1D12, TBL1XR1, TBXT, TCF4, TCTN1, TENT5C, TGDS, TGFBI, TGIF1, THAP12, TIMCC, TIMM8B, TLR7, TMEM176A, TMEM176B, TNFRSF17, TNFRSF21, TPM2, TRAPPC13, TRIM23, TRIM58, TRIM66, TRPM4, TRPS1, TSPYL5, TTC33, TVP23B, TVP23C, TWSG1, TXNDC9, TYROBP, UBA6, UGDH, UGT2B17, ULBP2, USP18, VCAN, VMP1, XK, XYLT1, YES1, ZBTB10, ZBTB16, ZBTB32, ZC3H4, ZEB2, ZFHX3, ZNF10, ZNF140, ZNF222, ZNF232, ZNF281, ZNF304, ZNF318, ZNF331, ZNF35, ZNF571, ZNF573, ZNF667
Column: 13073_2014_125_MOESM2_ESM.xlsx-Top500_increased_var_genes-Unnamed_1

Genes (490): AACS, AARS1, AASDHPPT, ABCA1, ABCD3, ABCG2, ABHD11, ABITRAM, ABLIM1, ACTR5, ACVR1, ADD2, ADD3, AFF1, AFF3, AGBL2, AHSP, AICDA, AKR1C1, ALAS2, ALDH1A1, ANKRD28, ANKRD49, ANP32E, AOPEP, APEX2, API5, APOA1, APPL2, ARHGAP22, ARHGAP32, ARHGEF10, ARHGEF6, ARL6IP4, ARMCX1, ASB8, ASNS, ASPM, ATOSB, ATP13A3, ATP2B1, ATP6V0A2, AVIL, BABAM2, BACE2, BANP, BAZ2A, BBOF1, BCL2L1, BCL3, BDKRB2, BFAR, BLTP1, BLVRB, BLZF1, BMPR2, BNIP3, BPNT2, C1GALT1C1, C2, CA1, CA3, CACNB4, CAMSAP2, CAMTA1, CASS4, CAV1, CBL, CCDC90B, CCL2, CCNA1, CCNB2, CCSER2, CD300C, CD36, CD38, CD48, CD58, CDC20, CDC25A, CDH1, CDK1, CENPF, CEP43, CEP57, CGA, CHRNA1, CLCN3, CNBP, CNDP2, CNIH1, CNIH4, CNR1, COBLL1, COL17A1, COL4A3, COPB2, CPM, CRELD2, CRIM1, CRIP2, CRIPT, CRK, CRYBA4, CSNK1G3, CSTPP1, CTNNA1, CTNS, CTSL, CUL5, CUL9, CYP1B1, CYP3A4, DBNDD1, DCAF16, DCTN3, DCUN1D1, DEPP1, DHRS4, DHRS4L2, DLGAP5, DMAC2L, DMTN, DNAJB5, DND1, DRC4, DRD5, DRP2, DTL, DUSP26, DYRK2, DZIP3, E2F6, EIF3I, ENTPD4, EPB42, ERLIN1, EXO1, EXO5, EXOC5, FADD, FAM114A1, FAM193A, FAM216A, FAM76A, FANCL, FARP1, FBXO34, FDX1, FECH, FGFR1, FNBP1L, FOXC1, FOXN2, FRK, FRMD4B, GABARAPL2, GALE, GALNT2, GEMIN2, GEMIN6, GET1, GFOD2, GFPT1, GH1, GIT2, GLIPR1, GLRX2, GMPR, GNG12, GNPDA1, GPATCH2, GSTA3, GTF2H3, GTF2IRD1, GTF2IRD2, GTPBP8, GYPB, H1-0, HACD3, HAUS3, HBB, HBD, HBQ1, HCFC2, HEBP2, HHEX, HILPDA, HMGN4, HNRNPA1, HOXC6, HP, HSPD1, IARS1, IBTK, ICAM4, IFI27, IFI44, IFI44L, IFIT1, IFIT2, IFIT3, IFT22, IFT52, IGFBP1, IK, IL13RA1, IL2RA, IL3RA, IMMT, INSIG2, INSM1, INSR, IPCEF1, IRAK4, ISG20, ITGB5, JRKL, KANK2, KCND1, KCNG1, KCTD9, KDM5B, KDM6B, KDM7A, KEL, KHDRBS3, KIDINS220, KIF14, KIF20A, KMT2A, KNTC1, KRT1, L1CAM, LAG3, LAMP1, LARGE1, LARP4, LHFPL6, LMBR1L, LMO2, LMO7, LOC124903372, LTBR, LYSET, MACIR, MAN1A1, MBNL2, MBOAT2, MCAT, MCM9, MCTP1, MDH1, MDN1, MERTK, MEST, MFF, MICAL2, MINPP1, MIPEP, MKI67, MLLT3, MNDA, MPHOSPH10, MRPL17, MRTFB, MSLN, MSRA, MSTO1, MTA1, MTMR11, MTMR2, MTSS1, MX2, MYBL2, MYL4, MYL5, MYLK, NADSYN1, NARF, NARS1, NCAPG, NDUFS4, NEK3, NEMP1, NET1, NFE2, NFIX, NFU1, NFX1, NKAPD1, NKX2-5, NMU, NPAT, NPLOC4, NPTX1, NR2C1, NR3C1, NRBP1, NUBPL, NUDT1, OAS2, OASL, ODC1, OIP5, ORC2, ORMDL2, OXTR, PACS1, PALB2, PAPOLG, PARD6A, PARP11, PAX9, PAXIP1, PCLAF, PDIA5, PDPN, PEA15, PER3, PGM3, PHACTR2, PHB2, PHF2, PHF21A, PHYH, PLEK2, PLEKHB2, PLXNB3, PNRC1, POLE2, POU2F1, PPA2, PPP1R2, PPP2CB, PRKCA, PRLH, PSMD10, PTPRE, PTPRF, PTPRM, PTPRN2, PUS3, PUS7, RAB29, RAB36, RACGAP1, RALY, RARA, RASAL2, RBMS3, RBPJ, RDX, RETREG1, REXO2, REXO5, RFX1, RGS12, RGS7, RLIG1, RMI1, RNF13, RNF14, RNFT2, ROGDI, RPIA, RPL14, RPP25, RRAS2, RRM2, RSAD2, SAR1B, SAXO6, SCYL2, SDC3, SDHD, SEC22A, SELENBP1, SELENOP, SERGEF, SERPINA3, SERPINB2, SERPINB6, SERPINB8, SFTPB, SH2D4A, SH3BP4, SHB, SLC12A7, SLC16A3, SLC22A4, SLC25A37, SLC26A2, SLC2A14, SLC2A5, SLC2A6, SLC43A3, SLC4A1, SLC5A5, SLC5A6, SLC6A16, SLC6A8, SMARCC1, SMC4, SMC5, SNCA, SNRPD1, SNX7, SOWAHC, SOX11, SPAG16, SPATS2, SPHK1, SPRED2, SPRING1, SRP72, SSBP3, ST14, STAG3, STK32B, SYT11, TAF1B, TBC1D22A, TBCD, TBXT, TCN1, TCTN1, TCTN3, TDRD1, TGIF2, THOC2, TIMELESS, TIMM8B, TK1, TLCD3A, TLE2, TM9SF1, TMC5, TMED10, TMEM123, TMEM33, TNFSF14, TNFSF8, TNS1, TOLLIP, TP63, TPM2, TPRKB, TRIP13, TRNAU1AP, TRPM4, TSPYL4, TTC17, TUBG1, TXNDC9, TYMS, UBE2C, UBE2E3, UCHL1, UFSP2, UGT2B15, UGT2B17, UPF3B, USP18, USP46, VEZF1, VPS8, VPS9D1, VRK1, WDR3, WDR45B, XK, XPNPEP1, YES1, YY1, ZBTB16, ZFAND1, ZMYM3, ZNF112, ZNF146, ZNF160, ZNF189, ZNF200, ZNF304, ZNF354A, ZNF544, ZNF557, ZNF654, ZNF667, ZW10
Column: 13073_2014_125_MOESM2_ESM.xlsx-Top500_increased_var_genes-Unnamed_2

Paper: PMC4308895
